Source: Rummagene, which extracts columns of genes from supplementary tables. Genes are given as human symbols even where the study used another organism, and not in the table's order.

Genes (11): TNFRSF10C CDKN2A PALB2 TNF BAP1 MITF MGMT MC1R POT1 TERT CDK4
Column: 376423.f1.xls-ST1-Unnamed_3
Caption: The Supplementary Material files contain the list of the HM450K probes that were analyzed in peripheral blood samples (Supplementary Table 1) and in melanoma samples (Supplementary Table 2), the DNA methylation levels of melanoma-associated genes in peripheral blood samples (Supplementary Table 3) and in melanoma samples (Acral versus Non-acral melanomas, Supplementary Table 4; primary melanomas from patients who did develop or not metastasis, Supplementary Table 5; paired primary tumors and metastasis, Supplementary Table 6)

Genes (12): POT1 TNFRSF10C KIT MGMT MITF MC1R PALB2 TNF BAP1 CDK4 TERT CDKN2A
Column: 376423.f1.xls-ST2-Unnamed_3; 376423.f1.xls-ST4-Supplementary_Table_4_DNA_methylation_levels_of_melanoma_suscetibility_genes_in_primary_melanoma_tumors_according_to_subtypes; 376423.f1.xls-ST5-Supplementary_Table_5_DNA_methylation_levels_of_melanoma_susceptibility_genes_in_primary_melanomas_from_patients_who_did_develop_or_not_metastasis; 376423.f1.xls-ST6-Supplementary_Table_6_DNA_methylation_levels_of_melanoma_suscetibility_genes_in_seven_paired_primary_tumors_and_metastasis_melanoma_cases; BMRI2015-376423.pdf-4-Unnamed_0

Paper: PMC4461735
